Source: Rummagene, which extracts columns of genes from supplementary tables. Genes are given as human symbols even where the study used another organism, and not in the table's order.

Genes (13): EPAS1, FOXJ3, TRABD, MRTFA, ZNF160, ACSS2, ENDOU, FOXP1, TGFBR3, L3MBTL2, HSD11B1, STXBP3, EGLN1
Column: elife-89004-supp1.xlsx-j-supplementary_file_1j_TSNGs_in_the_seven_layers_of_placenta

Paper: PMC11175615
